Paper: PMC5343868
Source: Rummagene, which extracts columns of genes from supplementary tables. Genes are given as human symbols even where the study used another organism, and not in the table's order.

Column: ijms-18-00333.nxml--Target_Genes
Caption: regulatory roles of miRNAs in follicular GCs, explored in several studies, are shown in **Table 1**  Summary of role miRNAs in granulosa cell (GC) apoptosis: targeted genes, model species, study platform used and changes observedTGBR1pigSTAT3INHBBSIRT1SMAD5XIAP (protein)ATMSMAD7?
Genes (6): ATM INHBB SIRT1 SMAD5 SMAD7 STAT3
